Paper: PMC3726514
Source: Rummagene, which extracts columns of genes from supplementary tables. Genes are given as human symbols even where the study used another organism, and not in the table's order.

Column: 1471-2474-14-221.nxml--Gene
Caption: Table **2**  Genotypic frequencies in the present study and for WHITE (HapMap CEU), Black African (HapMap YRI) and Hispanic (HISP1) populations in NCBI dbSNPTotalPresent studyN = 73ELNAGGGTTNSOX15TGIGF2GCCCCCL2TNCATTTCOL1A1GAAACOL5A1TC
Genes (11): CCL2 TEAD1 COL1A1 TG TTN IGF2 COL5A1 ELN SOX15 GC TNC
